Source: Rummagene, which extracts columns of genes from supplementary tables. Genes are given as human symbols even where the study used another organism, and not in the table's order.

Genes (6): RAD50 NHEJ1 ATM MRE11 DDX11 ATR
Column: 1750-1172-7-13.nxml--Gene
Caption: an autosomal recessive manner and their phenotypic overlap with NBS is presented in Table **1**  Disorders with chromosomal instability to be considered in the differential diagnosis of NBSNBN(NBS1)RAD50ATMMRE11DNA LIG4NHEJ1FANC*ATRBLM (RECQL3)DDX11

Paper: PMC3314554
